Gene lists read by software from the paper's tables and supplementary files (Rummagene). Names were converted to human gene symbols, whatever the organism studied; row order is not kept.

Genes (11): BCL2, CD19, CD27, CD4, CD69, CD8A, HAVCR2, LAMP1, MCL1, MME, TNFRSF9
Column: DataSheet_1.doc-1-Antibody
Caption: gene expression was normalized to GAPDH. The list of used primers is provided in **Supplementary Table 1**  Click here for additional data file

Paper: PMC7756123
